Paper: PMC6854708 (part 1 of 17)
Source: Rummagene, which extracts columns of genes from supplementary tables. Genes are given as human symbols even where the study used another organism, and not in the table's order.

Column: 12920_2019_586_MOESM6_ESM.xlsx-CN_driver-ID
Caption: primary tumors and adjacent normal tissues (EdgeR paired test q-value < 0.01) (Additional file **6**)  Additional file 6: Table S5. RNA sequencing analysis
Genes (849): IRS2, ANAPC11, TNR, TRIP13, FXYD5, TXNL4A, SLC12A9, RNASE4, PTPN6, PSMB5, PHKB, FANCD2, CD36, RNASET2, ODAD3, LTBP3, MRPS7, GNRHR, FLRT2, CREBRF, TMEM176B, SPOPL, ING1, KHDC4, HIBCH, VPS50, CPT1A, EXOC2, CADPS2, COPRS, TENM3, CALML3, ADGRE3, LRRFIP2, EFCAB13, CYP4V2, UBE2O, ADGRA1, RNF175, DAD1, MBLAC1, TBC1D16, SLC60A1, ZNF746, ATIC, CLC, WNT5B, PNPLA2, LYAR, SLBP, JAK2, SLC4A2, FCHSD2, PGAP1, CCT5, CYP3A5, NADK2, PSPN, CYP2C9, DHRS12, ZNF446, DDX41, ADAMTSL1, DYNC1I2, FBXW8, RBM28, PCDH18, HMGXB3, CHTF18, SLC7A7, NAXD, CLEC4E, NELFA, TNN, ERC2, SSUH2, UBE2D1, CDK5, BLTP1, DAGLA, CSNK1D, ZNF749, LDB2, CFH, TMEM209, FAM167B, RPL27, IFNLR1, SIGLEC8, DDIT4, RIF1, TPPP2, NHP2, MREG, TMEM185B, COMMD5, RNF4, TOB1, CEP72, MCM6, DNAJC2, EEF1E1, SACK1H, SPOCK3, KAZN, SUPT3H, ELOVL2, RPE, REPIN1, MTFR1L, S100A3, ZNF622, ITPR2, ARMC7, HROB, REC8, SRD5A1, KIAA1549, SLC6A13, SHCBP1, HAT1, RUSF1, ERC1, CAT, METTL2B, RGS18, MMP23B, ARHGEF11, DNAJC10, INSIG2, AKR7A3, ZNF765, CARD8, PRKRIP1, FANCD2OS, CCNE1, RPL38, ZNF688, PARP2, TOM1L2, BTBD16, PYCR1, UBA2, EPS8L3, PAEP, AZGP1, METTL23, CCDC106, NPTX1, CCND1, LETM1, ABCF2, KCTD2, KCNK7, POU6F2, F10, HECTD1, GAPDH, STK17B, FOXJ2, GPSM2, BRCA2, COL23A1, NLRP12, TLL1, XRCC5, SNRPD2, ADAMTS6, NAA15, KDM8, WASHC2A, PIGS, FCHO1, MXD3, CAPZA2, LRRTM2, SLC2A5, METTL5, DDI2, DAB2, PSMC3IP, OXLD1, FAAP24, DMWD, COL4A4, GGA3, ALPL, ILF2, SERPINH1, THSD1, ERCC5, DBF4B, SAP30, XPC, SAMD11, LRP5, ZNF844, CACUL1, DHRS2, RPS27, IRF9, ANO10, CTHRC1, UNC13A, RASGRP2, TUBB3, EFL1, PPP1R14B, TAGLN2, RSRC1, MISP, NT5C3B, RPL9, ZNF724, SIRT7, RFC3, FLT4, FHDC1, CCNI, PRKAG2, ITGAD, WDR86, AFAP1, CYFIP2, RPTOR, WIPF2, QTGAL, SLC44A2, CYREN, SHARPIN, VPS13D, ANGPTL6, NRL, UBQLN4, SGCB, BLOC1S4, MRPL10, TBCD, ST6GALNAC2, BCAT1, KLKB1, USP37, TNFRSF1A, CCDC13, PDE3B, LSM8, ATP5PD, C19orf18, PEAR1, METTL21C, SH2D3A, CANX, RUNDC1, MAP3K19, TMEM98, NOSTRIN, PYGM, LCA5, CALD1, FAM171B, RASL11B, PDCD5, ATXN7L1, OPN1SW, KCNQ3, PER1, GLIS3, MMP14, DCAF11, HMGB2, SP110, NDUFS6, KIF15, DENND3, CTBP1, SLC26A11, COPS6, SLA, KCNC3, GLI2, ANGPTL4, PRMT5, CENPL, TEFM, TTL, FCHO2, RAB24, HORMAD1, ACMSD, GPA33, CPLX2, ZNF662, ICE1, EXO5, DES, JPH4, RARRES2, CMA1, CYRIB, MPC1, PCOLCE, LMTK1, ATG2A, PRRG2, AGAP1, RUMY2, HTR2B, ZNF543, USP5, MFSD11, CEP131, SPATA16, FGF19, RPGRIP1, CYBRD1, CYP3A7, RNF25, VXN, RPEL1, ZKSCAN1, NOL11, GPRIN1, INSIG1, EXD3, CORO1A, SLCO2B1, ZNF346, GRK6, ERCC6, LAMB2, FAM171A2, TMPRSS11D, JMJD6, SALL2, WRNIP1, SUB1, APEX1, NUCLEOLIN, AP1S3, LCN12, PSME3, PRB4, RNF144A, PRH2, STAT4, FNDC5, TNPO3, MAGI1, NUP210, RHCE, SLC26A3, SAMD12, STARD10, MEGF6, TXNDC9, MAGI2, LMTK2, TMPRSS11A, DECR1, PCSK6, TALDO1, TG, STAM, MAEA, CPTP, PRR7, UBE2T, NPR1, RHD, SETDB1, C5orf22, ZNF581, ZFR, CD34, WDTC1, AFF1, CLK4, CTAGE15, UNC5A, ECT2, MRPL48, AKAP9, MPP3, BRINP2, PLA2G5, CLDN10, MAML3, EXO1, CCDC43, NRAS, HILPDA, DUS1L, TGDS, LECT2, CACNA1A, VWA8, DROSHA, SLC66A2, CHKA, HOXB3, METTL21A, ZC3HC1, DDB2, CKAP5, SLC30A5, LYNX1, BCKDHB, METTL2A, MINDY3, CHPF2, FAM43B, CD48, ZNF473, CCDC86, NDUFB3, LIPA, TDRD3, C8G, SDHB, IGF2R, TMCC2, SPIB, FREM1, PRDM2, FAM229A, CLPP, CHIC2, WFS1, SH2D2A, TMEM168, NEIL3, COG5, TLCD4, N4BP1, TRIM13, TMEM26, ZNF260, KPNA2, ZNF132, FANCM, C17orf75, CABP4, PTGS2, CDX2, GPR18, ZNF425, RNASE13, SLC16A3, ACKR1, SMG5, ARPP21, S1PR5, GTF3C3, FIRRM, HCRTR1, SP140, UCK2, NAT9, STX18, SLC25A39, GLRX3, LMNTD2, ALYREF, MDK, RUSC1, SLC75A1, RAP2A, LY9, EPS8L1, CRBN, POLR2J, CTSG, NIPA2, IQGAP2, MND1, BARD1, BMPR2, MTMR7, SDHA, ORC6, PPFIA1, TACC3, ARPC1B, RNF113B, SLC7A8, TMEM86A, VCF1, FTSJ3, ADNP2, TMEM176A, CPNE8, SRPK2, USF1, GPT2, DRC3, IFRD1, PIP5K1A, SMARCD3, BOD1, RGS4, HOXB6, PRR4, RCN2, ACOT1, CBX1, RDH8, ZNF142, DENND1C, IPO11, IL4R, GJC3, ERAL1, PTPRCAP, CCDC77, ENSA, MED1, CHD9, MAP3K6, SNX32, PCDH17, EFEMP2, HSPA6, ITGA2, SSBP1, CREG2, RBM15, ADAR, INPPL1, ETV3, SSR1, CYP3A43, CACYBP, BICD1, SIGLEC14, GRB2, BATF2, ENTPD8, SCG2, KLHL2, BEND3, SUPT16H, SLC25A19, CNOT9, CYB5A, IL22RA1, C17orf58, TRPV6, B3GNT7, NPAS2, FASTK, FLI1, CBX2, ETFBKMT, DMRTA1, TTN, LIFR, A1CF, P4HA3, GAL3ST4, KCNE3, SLC27A5, CPSF6, TMEM132A, AGPAT2, NOP2, SERPINB9, ALG8, FAM124A, CCDC141, PPARG, TNIP2, TRIM58, ABHD4, DBN1, CPNE6, IFT56, ADTRP, CD247, UBE2V2, POGLUT2, CLVS1, SNRK, SLC5A11, H2BC18, UTP6, CDCA3, ADAMTSL2, CD109, MRPL21, CBLN3, SLC7A10, ZHX1-C8orf76, FERRY3, PLEKHM3, ALDH4A1, RIOK1, HNRNPAB, CDH23, RPL10L, SCGN, KCNH6, HOXB5, SACK1E, ZGRF1, ST6GAL2, ANGPTL1, ZNF878, TESMIN, ANKRD40, LARP4B, CCT3, KIF19, NUP85, ZNF282, LRBA, NRIP2, GJC1, LMNA, PRXL2B, KLF12, CYP3A4, FUCA1, A2M, TSACC, INPP4B, CD8B, SLC1A1, RANBP3L, EID2B, CD300C, MGAT4A, PSMD8, SENP5, BLMH, HEATR6, SNRPE, TRIM28, DCK, EFS, PARG, PRELID1, PDLIM7, FOXK2, ACTG1, B4GALNT3, DCUN1D5, WEE2, PLCB1, CD180, DARS1, PRR22, EFTUD2, AKAP19, JCHAIN, POLD1, GRIA4, TAS2R46, MFSD6, CKAP2, ARAP2, SLC22A17, KPNB1, ORM1, PDK2, ADHFE1, PER3, PSG8, NIF3L1, CTTN, IQGAP3, AKR1E2, PTP4A1, CYGB, PTCD1, MOB4, CEBPD, GLRB, DIAPH3, CFLAR, SPEN, PPME1, NSD2, HGS, GNAI3, LMO7, STPG3, SRSF2, MYOM2, ARMH4, FITM1, TIGD5, VPS35, PUS7, STRIP2, BAIAP2L1, B4GALT7, HAMP, RINT1, CLK1, AP1S1, CALML6, ARL10, PSMC2, MOGAT1, PLK1, TIGAR, CLEC17A, ALX1, SFXN1, INSL6, MTPN, CCNB1, SIGLEC6, KRTCAP2, TCERG1, RSRP1, KCNN1, HYDIN, LYRM4, SPSB1, TRIM37, MBNL2, SHFL, GABRB3, PDE4A, MPDZ, ITK, TEX14, INSYN2B, NES, LRRN3, ANKRD27, N4BP2L2, LDLRAD2, SLC25A20, RAPH1, MTX1, GYPE, PROZ, NUF2, PSD3, DLL1, ZNF544, IQSEC3, ABTB2, RNF13, ZNF530, FAM194C, RPL26L1, LAX1, MYO15A, APBA2, RGPD2, KIAA0040, NOP16, CWC27, RAB20, SESTD1, NPLOC4, SQSTM1, CDCA4, BPGM, NDRG2, SH3PXD2B, ACP4, PRPF3, NEK10, ZFP62, MRPL52, ZNF862, PSMD11, SSB, FADD, ARMC5, HMGCL, H2AC20, SFXN4, NICOL1, DUS4L, BOLL, CNOT6, SYCP1, NQO1, RFC1, S100A2, SGO1, KLHL11, PPAT, HGSNAT, CHST1, TUBG2, RXFP1, MCCC2, TUBB, PYGO2, DCT, KLB, PDXDC1, PTBP2, CFAP70, NUDCD2, LY86, KAT2A, PAXIP1, PRPF19, SLC25A22, BORA, RAD18, HDAC11, GPS1, DRD1, CBLL1, FBXW10B, PAN3, PRB2, CBFA2T3, VMA12, DENND4B, TRIO, TULP3, RARS1, NCKAP1, PPP1R35, PMF1, GSTK1, POLD3, SUZ12, SIPA1L3, IFITM5, WDFY2, RHPN2, CENPH, DHRS1, SEMA6D, KCNMB1, OBI1, PPFIBP2, ANKAR, CDC27, ZNF551, SRP72, MAN1C1, C2orf69, FCN3, FXYD7, PLAAT4, PLCXD3, OAZ3, TOMM40L

Column: 12920_2019_586_MOESM6_ESM.xlsx-CN_driver-Symbol
Caption: primary tumors and adjacent normal tissues (EdgeR paired test q-value < 0.01) (Additional file **6**)  Additional file 6: Table S5. RNA sequencing analysis
Genes (855): TCERG1, MAGI1, HSPA6, BARD1, SLA, C5orf22, COG5, INSIG1, KCNMB1, MAML3, PRXL2B, IFITM5, MAGI2, KIAA1549, FIRRM, TUBB, BLMH, TBC1D16, DRC3, LRRFIP2, TLL1, KHDC4, SLC75A1, LY9, PSG8, CENPL, ACMSD, GNRHR, PTBP2, LMTK1, WRNIP1, FANCM, PPFIBP2, CYP3A7, EXD3, ITGAD, ECT2, MAP3K6, PAXIP1, GLRX3, MFSD6, CEP72, PPAT, HMGCL, DRD1, ING1, SLC7A10, KLHL2, TRIM58, C17orf58, MINDY3, RNASE13, HORMAD1, FASTK, EFEMP2, ANO10, TMEM98, FAAP24, SSBP1, SH2D2A, SIPA1L3, FAM229A, PYCR1, GJC1, ATP5PD, GPS1, PTGS2, C8G, ZNF765, PLCXD3, AKR1E2, CFH, CCND1, SPATA16, ZNF544, CBLL1, ZNF662, ALG8, LY86, NAXD, NUCLEOLIN, MRPL21, FGF19, PPP1R14B, TOM1L2, TMEM26, MCCC2, ST6GAL2, MED1, NEK10, H2AC20, ZKSCAN1, EXO1, STAM, SLC30A5, CCNI, CANX, SP140, ARPC1B, ANGPTL4, SIGLEC14, CTBP1, SLC6A13, RAD18, HROB, MPP3, CTTN, PSME3, ETFBKMT, IPO11, USF1, BLTP1, TTL, EID2B, TNR, HMGB2, SNRPD2, DYNC1I2, PRB2, DUS4L, HCRTR1, CNOT9, PSMD11, ALYREF, TUBB3, JCHAIN, CYP4V2, SLC12A9, EFTUD2, GRIA4, RFC1, CAPZA2, TOMM40L, AZGP1, MTX1, IL22RA1, CLC, VCF1, CDCA3, FXYD7, POGLUT2, HEATR6, ADNP2, PLA2G5, BPGM, ABHD4, PPFIA1, GRK6, FANCD2OS, AKAP19, NT5C3B, SERPINH1, OAZ3, FBXW10B, JAK2, LRP5, CPNE8, ERCC6, ACOT1, UBQLN4, CDX2, PCOLCE, ICE1, MMP23B, GJC3, KPNB1, NUDCD2, PRMT5, ALDH4A1, IQGAP2, SUPT16H, ORC6, BEND3, CACNA1A, CACYBP, ZNF724, ARHGEF11, SH3PXD2B, SHCBP1, CCDC43, SSB, RXFP1, SLC2A5, POLR2J, DENND3, CREG2, RIF1, B4GALT7, ANGPTL1, COL23A1, P4HA3, VPS50, FCHSD2, POLD1, DCUN1D5, KLHL23, DLL1, STARD10, SNX32, CBFA2T3, ITGA2, RANBP3L, HMGXB3, BOLL, GSTK1, SQSTM1, PRPF3, RPE, METTL5, ST6GALNAC2, SYCP1, CNOT6, ZNF260, PROZ, ARAP2, DES, KIF15, RNASE4, ZNF688, DHRS12, CCNE1, ILF2, METTL2A, MRPL52, RPS27, BICD1, CCDC141, ABTB2, KLKB1, NUP210, LRBA, PSMC3IP, VXN, LRRTM2, FAM171B, PTCD1, UBE2V2, RBM15, INSL6, BOD1, RNF144A, ERAL1, DROSHA, SRD5A1, XRCC5, ANKRD27, SCG2, NPTX1, TBCD, WFS1, TUBG2, RPL38, PRRG2, MISP, ADGRE3, NUF2, QTGAL, EEF1E1, KIAA0040, NDRG2, NCKAP1, EXOC2, CD34, SLC60A1, A2M, CADPS2, SRSF2, RIOK1, PRH2, PPP1R35, SFXN1, RNF13, SUPT3H, CRBN, CHD9, HOXB5, NDUFS6, C19orf18, NHP2, METTL21C, VMA12, FERRY3, NPLOC4, SIGLEC5, WDFY2, HTR2B, RNF25, CALD1, DECR1, RAB20, CYP3A43, N4BP2L2, A1CF, DNAJC10, SMARCD3, NES, TXNL4A, CKAP5, FBXW8, EXO5, NAT9, MPDZ, CCDC86, NEIL3, S1PR5, SLC25A20, RPEL1, NAA38, DDB2, STAT4, CCDC106, FREM1, KLHL11, CD247, C17orf75, DAGLA, ZNF844, SUZ12, NDUFB3, SLC7A8, FLI1, LYAR, ERC2, UCK2, ERCC5, FOXK2, MND1, RAP2A, FHDC1, PCDH17, LCA5, DBN1, SDHA, HECTD1, MTPN, KCNQ3, UBE2T, DAB2, CMA1, LMTK2, SFXN4, RHD, KCNE3, TMEM209, IRF9, SIGLEC6, CBX1, PSMC2, AP1S3, SLC22A17, FLT4, GPA33, ADAR, SSR1, KCNC3, UBA2, METTL23, ENTPD8, KLF12, RINT1, SSUH2, RSRP1, CALML3, S100A2, CSNK1D, USP5, MTMR7, IFNLR1, LTBP3, PDXDC1, TMPRSS11A, ANKAR, VPS13D, FCHO1, SH2D3A, TMEM132A, RPTOR, INPPL1, ARMH4, CYREN, TRIM37, PLCB1, AKR7A3, JMJD6, DHRS1, SRP72, CDH23, SUB1, SIGLEC8, IRS2, KAT2A, NPBWR1, RPL26L1, PRKAG2, DCT, LRRN3, UTP6, CD8B, SAMD12, TMEM185B, TIGAR, PPARG, CREBRF, NRAS, KIF19, ADAMTSL2, ZNF132, FNDC5, OXLD1, TMPRSS11D, TMCC2, MGAT4A, LDLRAD2, GAPDH, SGCB, CPT1A, DBF4B, LAX1, CYRIB, PLK1, ACTG1, RSRC1, CCDC13, ERC1, RUNDC1, XPC, WNT5B, OBI1, GRB2, NOSTRIN, ZFR, FCN3, RPL27, SLCO2B1, TMEM176A, SGO1, LDB2, GLI2, PSMB5, FXYD5, RUSC1, EFS, DDIT4, PGAP1, RDH8, SPOPL, ZNF551, TLCD4, NAA15, FUCA1, WDTC1, REPIN1, MBNL2, KLB, B3GNT7, INPP4B, FAM124A, CHTF18, KCNN1, SLC25A19, ODAD3, MAN1C1, RAPH1, PDE4A, ELOVL2, GYPE, MFSD11, NUP85, RGS4, TRIM13, IFRD1, TRPV6, CD180, PLAAT4, PRDM2, LCN12, SLC25A39, GPT2, TACC3, CENPH, SENP5, RCN2, SPEN, SMG5, TPPP2, FAM43B, NPR1, MRPS7, TAGLN2, HYDIN, WIPF2, FADD, SPSB1, HGS, ADGRA1, CLDN10, GABRB3, MOGAT1, CYP3A4, AGAP1, NPAS2, LETM1, REC8, KCNK7, OPN1SW, CPLX2, MREG, HOXB3, LIPA, RPGRIP1, AFAP1, CALML6, WEE2, RPL9, DACH1, DMWD, HAMP, ZC3HC1, LAMB2, VPS35, LECT2, SCGN, CBLN3, FITM1, DENND4B, ZNF862, TMEM168, ACKR1, BORA, BTBD16, RGS18, FAM194C, INSYN2B, INSIG2, TSACC, PYGO2, IGF2R, MOB4, ZNF446, RGPD2, AP1S1, PRR4, WDR86, RBM28, GLIS3, SNRK, PUS7, NRL, PSPN, RASL11B, BRCA2, SLC44A2, C2orf69, MMP14, SPOCK3, BMPR2, CPSF6, PRPF19, RASGRP2, DHRS11, PCSK6, MPC1, SLC7A7, PSD3, GLRB, PRB4, CPTP, UBE2O, CYBRD1, CWC27, FOXJ2, EPS8L1, TOB1, CLEC4E, FTSJ3, BLOC1S4, H2BC18, CHKA, PER1, FCHO2, RAB24, TNN, ADTRP, CLEC17A, SLBP, MCM6, MRPL48, RUMY2, HAT1, RHCE, RHPN2, PEAR1, CFLAR, RARRES2, NOL11, TEX14, ZNF543, TMEM86A, ITK, SAP30, GPSM2, LIFR, SLC27A5, UNC13A, SLC26A3, CLK4, NELFA, MDK, LMO7, DHRS2, CCT5, MRPL10, ADHFE1, ORM1, HIBCH, NRIP2, TIGD5, TTN, UBE2D1, PTPN6, RNF175, AKAP9, DCK, LMNA, NADK2, CHPF2, METTL21A, SLC25A22, TNPO3, KCNH6, CPNE6, FANCD2, DMRTA1, GAL3ST4, SHARPIN, ZNF763, ANKRD40, ZNF581, COPS6, GNAI3, CLVS1, IQSEC3, PARP2, CEBPD, APBA2, COL4A4, ALPL, SIRT7, NATD1, POU6F2, KRTCAP2, ACP4, SDHB, TENM3, CYP3A5, PAN3, ZNF142, HILPDA, ATXN7L1, SLC66A2, PDK2, PYGM, CARD8, CYP2C9, DCAF11, ATIC, BRINP2, GPRIN1, S100A3, CACUL1, TGDS, CYB5A, ZNF530, ANGPTL6, STK17B, DAD1, PTPRCAP, TULP3, IQGAP3, PDLIM7, DNAJC2, ZFP62, NOP2, PER3, SLC26A11, SEPTIN4, AFF1, LYNX1, TRIM28, CD48, PARG, JPH4, RFC3, SRPK2, TALDO1, CCNB1, LARP4B, CDK5, CYFIP2, NIF3L1, THSD1, SEMA6D, APEX1, PLEKHM3, KCTD2, ARMC7, MXD3, TNFRSF1A, MAP3K19, LMNTD2, BAIAP2L1, RNF113B, BCKDHB, IL4R, ZNF425, DARS1, PTP4A1, ZNF749, TMEM176B, AGPAT2, GPR18, ENSA, ARMC5, HDAC11, NQO1, CD109, ZNF282, PDE3B, CTAGE15, RPL10L, RUSF1, SLC16A3, B4GALNT3, EFCAB13, USP37, FAM167B, SALL2, ADAMTSL1, TAS2R46, ARL10, ZNF346, TNIP2, SHFL, ARPP21, CAT, SLC1A1, RNASET2, SERPINB9, SESTD1, EPS8L3, CTSG, PDCD5, PSMD8, ETV3, NIPA2, FAM171A2, ANKRD20A1, KPNA2, MYOM2, CHIC2, NLRP12, MTFR1L, PMF1, TDRD3, BCAT1, RNF4, SETDB1, MBLAC1, MYO15A, CLK1, DDI2, BATF2, PPME1, CCT3, CHST1, CTHRC1, DUS1L, RARS1, PCDH18, MEGF6, TG, NSD2, TXNDC9, MAEA, GGA3, CDC27, ANAPC11, PHKB, TEFM, ZNF746, SLC4A2, STRIP2, ABCF2, SPIB, PRKRIP1, HOXB6, SP110, SAMD11, CYGB, CLPP, DENND1C, PRR7, DIAPH3, TESMIN, COMMD5, CCDC77, KDM8, CFAP70, PIGS, CABP4, VWA8, F10, PAEP, KAZN, ZGRF1, POLD3, METTL2B, CORO1A, LYRM4, ZNF473, HNRNPAB, ATG2A, NICOL1, ITPR2, IFT56, SACK1E, CD36, NOP16, CBX2, PRELID1, STX18, ZNF622, SACK1H, PIP5K1A, PNPLA2, CKAP2, HGSNAT, GTF3C3, SNRPE, DDX41, ZNF878, SLC5A11, ALX1, CDCA4, TRIO, LTB4R2, ADAMTS6, PRR22, COPRS, CD300C, FLRT2, N4BP1, UNC5A, TRIP13, STPG3

Column: 12920_2019_586_MOESM6_ESM.xlsx-ME_driver-ID
Caption: primary tumors and adjacent normal tissues (EdgeR paired test q-value < 0.01) (Additional file **6**)  Additional file 6: Table S5. RNA sequencing analysis
Genes (218): OLFML3, IL7, CYP3A7, C1QC, FMO1, LRCH1, ADCY10, ACSL3, TMC7, SPP1, MYOM1, BOLL, VAV1, MISO1, TUBA4A, GINS4, SLC39A14, MAGEC2, REC8, EMP2, RPEL1, KRTCAP3, DCAF4L2, ADSS2, RNASE1, KIF20B, PKM, PON3, BTBD3, LCTL, MRPS23, PRRC2C, ARL8B, MS4A8, PLD1, DDX56, POTEH, SMYD5, MYBPHL, ITIH2, MYO5C, BEX2, ASGR2, RFC1, ATP5MF, NXPE3, MCM3, CNKSR1, ENSA, IQGAP3, SORT1, TCEANC, SRC, KLHL15, CA12, DNAJB14, ZNF620, SLC5A11, TMEM33, CTHRC1, MELK, AGXT, PALMD, PLXNB1, C4BPA, RORC, HDAC11, MON1A, ADAMTS20, BLOC1S4, F2, FOXP4, KCNK9, RALBP1, ZNF844, LYZ, KNG1, APCS, SSR3, ARPIN, HNF4A, CPN1, UCHL1, OTX1, PRDM9, MSH4, TAMALIN, NEK2, NXT2, HIF3A, TM4SF19, A1CF, TAF5, MTCL2, GPC3, COX7B2, AHSG, LDHD, SMIM10, ANKS4B, APOB, XDH, SAAL1, ZNF681, SERPINC1, SLC17A9, NEIL3, RIMS2, HMGXB4, ACSL4, PPARG, SELENBP1, ZNF280A, NR1D1, TGFBR2, SULT1C4, RFPL4B, SCGB1D1, KLB, AGBL4, MARCKSL1, JTB, CD300E, F5, DNMT3A, ECHDC3, VHL, BAIAP2L2, NCOA4, CHRNA1, CYBA, GNMT, CD68, APOA5, MAPRE1, PLLP, BPHL, FDPS, MIOX, DBP, CYP11B2, ZC3H14, MEP1A, IDE, S100A10, MED1, VNN1, MRPS10, TINAG, HAVCR1, PPP1R9A, GPT, MAGEC1, ZNF835, EPHX4, FNDC3B, FERMT1, PLA2G2A, MLF1, CES3, NAA11, PLA2G4F, ASPH, MKRN3, ASGR1, RIPK3, PANK1, COX18, AQP10, CCND1, SERPINA4, SACK1F, SFN, SLC25A18, DEPDC7, ALPK3, ZNF560, MIIP, BAMBI, SERPINH1, IGF2BP3, MCU, MARVELD3, KCTD17, DOHH, SPAG6, NELFB, CABYR, DQX1, SRPK1, SLC25A47, TLR4, SERPINA10, IL17RC, S100A16, PCYOX1, OLFML1, NT5DC2, ZFP3, CLEC2L, EBPL, MGST1, HOXA1, IPO7, TF, ZNF132, SERPINA6, TM4SF1, SARDH, AGMO, AMBP, IDNK, RIT1, VIL1, SLC10A5, PHAX, F7, SPAG4

Column: 12920_2019_586_MOESM6_ESM.xlsx-ME_driver-Symbol
Caption: primary tumors and adjacent normal tissues (EdgeR paired test q-value < 0.01) (Additional file **6**)  Additional file 6: Table S5. RNA sequencing analysis
Genes (229): TM4SF19, BLOC1S4, PKM, HAVCR1, LYZ, MYOM1, ASGR1, HIF3A, DNAJB14, EIF2D, S100A16, SPP1, CCND1, MRPS23, APOA5, ZNF560, CYBA, SERPINH1, LAMA4, SRC, TINAG, LRCH1, ECHDC3, ZNF835, IQGAP3, BTBD3, ZC3H14, SERPINA6, RFPL4B, ADAMTS20, SPAG6, ACSL4, SLC17A9, KNG1, ARL8B, AQP10, VIL1, SPAG4, ACSL3, CTAG2, MCU, ZNF681, AGXT, BOLL, GPC3, MSH4, KLHL15, TKT, MELK, ZNF132, COX18, MAGEC1, TAMALIN, PRRC2C, SLC5A11, MS4A8, CES3, DOHH, SACK1F, AGMO, PLLP, F7, FMO1, EMP2, CPN1, TMEM33, EPHX4, CYP11B2, SERPINA10, CD68, SAAL1, SLC39A14, NEIL3, CABYR, MISO1, OLFML1, TLR4, MLF1, ATP5MF, SERPINA4, SCGB1D1, CTHRC1, ITIH2, IDNK, NR1D1, CD300E, UCHL1, DQX1, F2, FNDC3B, TGFBR2, REC8, SMIM10, RIMS2, ZNF620, LILRB5, MKRN3, APCS, GNMT, MTCL2, PLA2G4F, KCTD17, OTX1, HOXA1, RALBP1, MEP1A, MED1, MAPRE1, MRPS10, SLC25A47, SARDH, CHRNA1, MIIP, FCAR, TRIM40, MYO5C, IDE, S100A10, HNF4A, GINS4, PLA2G2A, ALPK3, ZNF280A, DNMT3A, MARVELD3, VNN1, BAMBI, VAV1, NXPE3, F5, SERPINC1, MIOX, SLC25A18, POTEH, NELFB, TF, LCTL, GPT, SORT1, VHL, KLB, IGF2BP3, NT5DC2, PANK1, BAIAP2L2, DBP, RORC, MCM3, RPEL1, RFC1, ASGR2, TCEANC, PRDM9, PHAX, PLXNB1, TUBA4A, SELENBP1, KCNK9, C1QC, TM4SF1, MYBPHL, BLNK, ZNF844, ADSS2, COX7B2, SMYD5, A1CF, MGST1, PPP1R9A, NAA11, CLEC2L, TMC7, RNASE1, PALMD, EBPL, SRPK1, LDHD, CYP3A7, ZFP3, HMGXB4, AHSG, NXT2, MAGEC2, FDPS, NSUN5, TAF5, IL7, BEX2, DCAF4L2, PPARG, BPHL, PLD1, ASPH, FOXP4, SFN, SULT1C4, CA12, CNKSR1, MARCKSL1, HDAC11, JTB, APOB, PCYOX1, ENSA, DDX56, FERMT1, CT83, C4BPA, KRTCAP3, SLC10A5, SSR3, AGBL4, XDH, IL17RC, ANKS4B, ADCY10, OLFML3, IPO7, RIT1, AMBP, PON3, DEPDC7, NCOA4, ZNF716, TRIM31, NEK2, MON1A, KIF20B, RIPK3

Column: 12920_2019_586_MOESM8_ESM.xlsx-gene_by_patient-List
Caption: different sizes of differentially expressed genes for different patients (Fig. 4a and Additional file **8**)  Additional file 8: Table S7. IDASeq analysis
Genes (33): POSTN, FSIP2, EGLN3, CXCL8, F13A1, POU4F1, RGS16, PLG, OGDHL, HPD, TKTL1, AEBP1, NTRK2, JCHAIN, LYPD6B, FABP4, CTSE, DMBT1, LAMC3, CYP2E1, ACAN, APOA4, AFP, SAA2, DCAF4L2, NDRG1, GALNT12, UGT2B11, LSP1, HJV, GREM2, LFNG, HBB

Column: 12920_2019_586_MOESM8_ESM.xlsx-gene_by_patient-Unnamed_4
Caption: different sizes of differentially expressed genes for different patients (Fig. 4a and Additional file **8**)  Additional file 8: Table S7. IDASeq analysis
Genes (34): ST8SIA3, DUOX2, PTGDS, CADPS, ADH4, PZP, CCL26, RDH16, LAMA1, PTPRT, CYP2A6, TNC, TEX15, BEX2, FXYD3, CA9, CCDC80, GCNA, LUM, REG1A, CYP2E1, CYP3A4, PTPN13, SDS, ADH1B, PRSS1, BCHE, ASPN, HGF, VCAM1, POSTN, HBB, CAPN6, MMP9

Column: 12920_2019_586_MOESM8_ESM.xlsx-gene_by_patient-Unnamed_5
Caption: different sizes of differentially expressed genes for different patients (Fig. 4a and Additional file **8**)  Additional file 8: Table S7. IDASeq analysis
Genes (35): TDO2, CD5L, ADAMDEC1, GPR88, TRIM55, SPP2, CYP17A1, HAVCR1, MUC1, OGN, TNC, ERICH5, LRP4, ADH4, HJV, LPL, PCK1, FOSB, LRRN1, ACTG2, CYP3A4, NAP1L3, CALCA, TRIM71, COL14A1, SDS, CFTR, UGT3A1, DCN, CRP, PSAPL1, CPA1, CCDC80, THBS2, CDH17

Column: 12920_2019_586_MOESM8_ESM.xlsx-gene_by_patient-Unnamed_6
Caption: different sizes of differentially expressed genes for different patients (Fig. 4a and Additional file **8**)  Additional file 8: Table S7. IDASeq analysis
Genes (30): VAT1L, CPS1, CCN1, SCN7A, PDGFRA, ZNF300, ADAM8, SLC26A3, PAPPA2, HPD, ZNF676, ABCB11, DMKN, TAT, SULT1B1, POSTN, THBS2, SPP1, TACSTD2, PRRX1, TNC, LGI4, TFF2, C4BPA, ADAM23, LAMA2, SDS, APOA1, ADH1B, DCN

Column: 12920_2019_586_MOESM8_ESM.xlsx-gene_by_patient-Unnamed_7
Caption: different sizes of differentially expressed genes for different patients (Fig. 4a and Additional file **8**)  Additional file 8: Table S7. IDASeq analysis
Genes (32): PAH, MEP1A, GPLD1, PKHD1, VCAN, UGT1A10, CPN2, SEPHS2, JCHAIN, ADH1B, MMP9, ADGRL2, SLC6A8, ACTG2, UGT2B11, CILP, HSPA6, COL26A1, IL13RA2, PLTP, GLYATL1, S100P, CDHR2, PCK1, OBSCN, IGFBP5, IGLL5, SEPTIN3, MUCL1, SHISA2, CXCL8, HAL

Column: 12920_2019_586_MOESM8_ESM.xlsx-gene_by_patient-Unnamed_8
Caption: different sizes of differentially expressed genes for different patients (Fig. 4a and Additional file **8**)  Additional file 8: Table S7. IDASeq analysis
Genes (30): GYS2, SLC6A8, HAMP, ADAMTS17, SAA1, BCHE, GPLD1, RYR2, PLA2G2A, ELN, CYP1A2, MPV17L, SLC2A3, STC1, CCL19, CCDC80, CYP3A4, TTLL6, COLEC11, MEP1A, FGR, ANGPTL4, COL2A1, FAM3D, PTGIS, ESRP1, LUM, POSTN, APOA5, LIPF

Column: 12920_2019_586_MOESM8_ESM.xlsx-gene_by_patient-Unnamed_9
Caption: different sizes of differentially expressed genes for different patients (Fig. 4a and Additional file **8**)  Additional file 8: Table S7. IDASeq analysis
Genes (32): SLC22A9, HSD11B1, CA9, SULT2A1, GABRB3, COL11A1, GDF15, CFTR, MMP16, ZNF331, COL1A1, NTS, SLC28A1, MAGEC1, LAMA2, ACTA2, APLN, ACSM1, BAAT, COL15A1, STC2, VNN2, LY6E, EPB41L1, CXCL9, ADAMTSL2, FOS, SLIT3, GLDN, CPS1, CLIP4, KIF5C

Column: 12920_2019_586_MOESM8_ESM.xlsx-gene_by_patient-Unnamed_10
Caption: different sizes of differentially expressed genes for different patients (Fig. 4a and Additional file **8**)  Additional file 8: Table S7. IDASeq analysis
Genes (32): PKHD1, CRP, GLYAT, PTGIS, GYS2, FAM151A, SERPINF2, PGC, GRHL2, VCAN, FBLN2, LAMA2, OLFML2B, CSMD1, CLSTN2, CYP3A43, HSD17B13, ALPL, TAGLN, ACTG2, CYP17A1, ALOX5AP, HILPDA, UGT3A1, A1BG, CILP, FOS, TMEM45A, SAMD5, ALDOB, TFF3, ADH6

Column: 12920_2019_586_MOESM8_ESM.xlsx-gene_by_patient-Unnamed_11
Caption: different sizes of differentially expressed genes for different patients (Fig. 4a and Additional file **8**)  Additional file 8: Table S7. IDASeq analysis
Genes (31): RGS1, LGALS14, FGF21, CYP3A4, SFRP4, EFEMP1, ENO2, EGLN3, CXCL8, MXRA5, HMOX1, ACTG2, POF1B, ACSM1, ACE2, DCAF4L2, TMPRSS3, COL4A5, MYH11, SCUBE1, FAM133A, BDH1, ACAN, HPGD, DKK3, HS3ST3B1, FMOD, THBS2, AEBP1, KCNJ5, CEL

Column: 12920_2019_586_MOESM8_ESM.xlsx-gene_by_patient-Unnamed_12
Caption: different sizes of differentially expressed genes for different patients (Fig. 4a and Additional file **8**)  Additional file 8: Table S7. IDASeq analysis
Genes (30): KCNK5, CYP3A7, PPP1R3G, HOXA13, C9, PLEKHH2, EFEMP1, SOX21, LECT2, CD5L, ST3GAL1, EDIL3, VGLL3, UGT2B17, C7, COLEC11, ADH1B, SCUBE1, MXRA5, CFTR, ATP2B2, FOSB, VWF, SLC51A, TAT, MYL9, CHI3L1, MXRA8, REN, NAV3

Column: 12920_2019_586_MOESM8_ESM.xlsx-gene_by_patient-Unnamed_13
Caption: different sizes of differentially expressed genes for different patients (Fig. 4a and Additional file **8**)  Additional file 8: Table S7. IDASeq analysis
Genes (31): CATSPERB, DKK1, SFRP2, ZIC5, FETUB, PLAUR, ACSM5, SVEP1, NLRP2, DCDC2, CHRM3, GSTA2, C4BPA, CDC50B, ABCB11, AFP, DCN, CCL2, ABCA8, PLAC8, BGN, ANKRD1, CCN2, IGFBP1, BASP1, FAM13A, CDO1, GPX3, TFF1, ADH4, MFAP3L

Column: 12920_2019_586_MOESM8_ESM.xlsx-gene_by_patient-Unnamed_14
Caption: different sizes of differentially expressed genes for different patients (Fig. 4a and Additional file **8**)  Additional file 8: Table S7. IDASeq analysis
Genes (29): DUOXA2, MAPK12, LSAMP, CPB2, SULT1E1, GALNT7, PTPRH, DCN, SPINK1, THBS2, HSD17B2, HSD11B1, MX2, ADAMTS2, LOXL2, POTEF, CR1, COL5A1, SLFN13, CLPS, CNTN1, HBA2, RAB3B, HPX, THBS4, TDO2, BDH1, OGDHL, PAPPA

Column: 12920_2019_586_MOESM8_ESM.xlsx-gene_by_patient-Unnamed_15
Caption: different sizes of differentially expressed genes for different patients (Fig. 4a and Additional file **8**)  Additional file 8: Table S7. IDASeq analysis
Genes (29): COL12A1, SLC2A3, SLC17A4, RNASET2, LAMC3, CYP2E1, ESM1, OTC, HSD17B13, AHSG, MAGEC2, STEAP4, COL8A1, HRG, EREG, CDO1, PROM1, REG1A, PODN, SCIN, TNR, MCOLN3, NDRG1, TTR, IL1RN, COL5A1, FABP4, SCN9A, FER1L6

Column: 12920_2019_586_MOESM8_ESM.xlsx-gene_by_patient-Unnamed_16
Caption: different sizes of differentially expressed genes for different patients (Fig. 4a and Additional file **8**)  Additional file 8: Table S7. IDASeq analysis
Genes (28): CYP1B1, CCL28, TUBA3E, BPIFB2, LUM, CPNE1, LBP, COL4A4, APOF, ITGB8, CRIPTO, ADCY1, IRF6, FSTL1, POSTN, IYD, ADH1A, COL8A1, BGN, CFHR5, ZG16B, RSAD2, CUZD1, PRODH, CXCL8, PALM3, TRIM71, ADSS1

Column: 12920_2019_586_MOESM8_ESM.xlsx-gene_by_patient-Unnamed_17
Caption: different sizes of differentially expressed genes for different patients (Fig. 4a and Additional file **8**)  Additional file 8: Table S7. IDASeq analysis
Genes (27): CCDC80, REG3A, TMEM178B, C7, CFTR, NELL1, MASP1, LOXL2, NTS, CCL21, LEPR, RELN, CDH26, EFEMP1, AOX1, FGF12, ABCB11, PTPRU, TREM1, C9, IFIT1, PLAG1, SEMA3E, DEFB1, PRR15L, TRIM55, TAT

Column: 12920_2019_586_MOESM8_ESM.xlsx-gene_by_patient-Unnamed_18
Caption: different sizes of differentially expressed genes for different patients (Fig. 4a and Additional file **8**)  Additional file 8: Table S7. IDASeq analysis
Genes (28): EPO, BTNL8, CNTN1, HSD11B1, SPTBN2, MAGEC1, ENPP6, CYP2C8, FABP1, SLC1A7, FOS, RETREG1, RBM24, BRSK2, NHS, ABCG5, PDGFD, IL7R, OSM, LAMP5, CBS, BGN, PPP1R1B, EFEMP1, MOXD1, HPD, UNC13A, CYP8B1

Column: 12920_2019_586_MOESM8_ESM.xlsx-gene_by_patient-Unnamed_19
Caption: different sizes of differentially expressed genes for different patients (Fig. 4a and Additional file **8**)  Additional file 8: Table S7. IDASeq analysis
Genes (28): MFAP4, MAGEC2, PFKFB4, SLC22A10, TIMP1, POSTN, CD36, FABP4, PGGHG, INMT, MYH11, ADGRD1, ABCB4, RNASE1, SCUBE1, COLEC12, CALCA, HPD, PRLR, STAT4, SLC13A5, NPTX2, SERPINC1, SFRP4, GP2, ISX, EPHA3, BPIFB1

Column: 12920_2019_586_MOESM8_ESM.xlsx-gene_by_patient-Unnamed_20
Caption: different sizes of differentially expressed genes for different patients (Fig. 4a and Additional file **8**)  Additional file 8: Table S7. IDASeq analysis
Genes (27): SLC1A2, NOTCH3, FER1L6, CYP2D6, A4GNT, PLA2G7, EDIL3, CYP17A1, KRT20, PLXDC2, SAA4, SAA1, COL8A1, COL12A1, SLPI, CDC42BPA, COLEC11, ITGBL1, CSF3R, KCNE4, HRG, FBLN1, PABPC5, MGAM, ZNF728, ALDOC, APOC3

Column: 12920_2019_586_MOESM8_ESM.xlsx-gene_by_patient-Unnamed_21
Caption: different sizes of differentially expressed genes for different patients (Fig. 4a and Additional file **8**)  Additional file 8: Table S7. IDASeq analysis
Genes (24): TRIM55, IGLL5, MCF2L, C6, PDZK1IP1, RERGL, SLC22A10, TFF1, AEBP1, TIMP1, CDR2L, IL33, GBP5, FBXO2, CNTNAP5, APOA4, KCNJ3, ADAMTS2, ORM2, CLDN4, PAGE1, GREM2, OBSL1, FCAMR

Column: 12920_2019_586_MOESM8_ESM.xlsx-gene_by_patient-Unnamed_22
Caption: different sizes of differentially expressed genes for different patients (Fig. 4a and Additional file **8**)  Additional file 8: Table S7. IDASeq analysis
Genes (26): EPHA5, DGCR6, SLA, SERPINA7, PTGER3, LIMK2, PTPRS, SULT2A1, ASAP3, ACE2, SLC34A2, TENM4, ADGRV1, DCN, COL14A1, SLC10A1, MUC5B, PTGIS, BGN, ITGB8, SPESP1, FOSB, OPLAH, CTHRC1, PRSS35, KCNJ16

Column: 12920_2019_586_MOESM8_ESM.xlsx-gene_by_patient-Unnamed_23
Caption: different sizes of differentially expressed genes for different patients (Fig. 4a and Additional file **8**)  Additional file 8: Table S7. IDASeq analysis
Genes (26): CYP2C8, CSMD1, NGFR, S100A6, COL4A5, HBB, LONRF2, TMPRSS13, FAT2, SLC28A2, VWF, OLR1, RTP3, COL8A1, REG3G, FGL1, MGP, CA12, PDGFRA, MAP1A, ACOT12, SMO, PIGR, KLHL3, MAGEA3, MAP1B

Column: 12920_2019_586_MOESM8_ESM.xlsx-gene_by_patient-Unnamed_24
Caption: different sizes of differentially expressed genes for different patients (Fig. 4a and Additional file **8**)  Additional file 8: Table S7. IDASeq analysis
Genes (26): SERPINE2, GAS7, SLC28A1, KIT, CPA2, SCLY, CD69, DUOXA2, RAB3C, ZNF729, MMP16, FHL1, INMT, KCNC2, NDRG1, FOXJ1, CYP7A1, MBL2, EGLN3, EPHA3, LCN2, PDGFRA, KRT19, MAP7, PRG4, ESM1

Column: 12920_2019_586_MOESM8_ESM.xlsx-gene_by_patient-Unnamed_25
Caption: different sizes of differentially expressed genes for different patients (Fig. 4a and Additional file **8**)  Additional file 8: Table S7. IDASeq analysis
Genes (25): KEL, EREG, ABI3BP, ITM2A, CRISP3, SPINT2, COL6A3, ALDH8A1, CYP3A7, SVEP1, LUM, CD44, CPS1, KCND3, PRAME, CPLX2, AKR1B1, COLEC11, PRODH2, SULF1, APOA4, GNG4, COLEC12, MT2A, CD36

Column: 12920_2019_586_MOESM8_ESM.xlsx-gene_by_patient-Unnamed_26
Caption: different sizes of differentially expressed genes for different patients (Fig. 4a and Additional file **8**)  Additional file 8: Table S7. IDASeq analysis
Genes (26): ITGBL1, SLC2A1, SORL1, SULF1, TMEM45A, CTSE, VSIG1, CFHR2, CYP7A1, ADH1A, TTR, PLAUR, PLN, CYTIP, SDCBP2, SAA2, SVEP1, UGT1A6, PDE4D, DRG1, SHTN1, FGFR2, SLC2A2, ATP2B2, CRYAA, COL5A1
